Paper: PMC5798144
Source: Rummagene, which extracts columns of genes from supplementary tables. Genes are given as human symbols even where the study used another organism, and not in the table's order.

Column: rbx030.nxml--Gene_symbol
Caption: patterns of these five genes and their effects on the pathway were summarized in **Table 5**  Expression patterns of five differentially expressed genes and their effects in the bare and the TiN-coated NiTi alloy groups on TGF-β signaling pathway24hTGFB1+BMP6NODALSMAD7—SMURF1
Genes (5): BMP6, NODAL, SMAD7, SMURF1, TGFB1

Column: supporting_information_rbx030.docx-0-Gene_Symbol
Caption: with significantly differential expression at 4 h and 31 at 24 h, respectively (see **Supplementary Table S1–4**)  Click here for additional data file
Genes (30): ACTB, ACVR1, ACVRL1, BAMBI, BMP1, BMP6, CDKN1A, CHRD, COL1A1, DCN, ENG, GDF2, GDF3, GDF6, IGFBP3, INHA, KANK4, MYC, NODAL, PDGFB, PLAU, PMEPA1, SERPINE1, SMAD6, SMAD7, SMURF1, TGFB1, TGFB1I1, TGFBR2, UBASH3B

Column: supporting_information_rbx030.docx-1-Gene_Symbol
Caption: with significantly differential expression at 4 h and 31 at 24 h, respectively (see **Supplementary Table S1–4**)  Click here for additional data file
Genes (26): ACTB, ACVR1, ACVR2A, ACVRL1, B2M, BMP1, BMP6, CDKN1A, COL1A2, ENG, FAS, HPRT1, IFRD1, IL6, MYC, NODAL, NOG, PDGFB, PMEPA1, SERPINE1, SMAD7, SMURF1, TGFB1, TGFB1I1, TGFB3, UBASH3B

Column: supporting_information_rbx030.docx-2-Gene_Symbol
Caption: with significantly differential expression at 4 h and 31 at 24 h, respectively (see **Supplementary Table S1–4**)  Click here for additional data file
Genes (38): ACTB, ACVR1, ACVRL1, BAMBI, BMP1, BMP4, BMP6, CDKN1A, COL1A1, COL1A2, ENG, FGF2, FSTL3, GDF3, GSC, HERPUD1, HPRT1, IFRD1, IGFBP3, IL6, INHA, JUNB, KANK4, NODAL, PMEPA1, SMAD1, SMAD5, SMAD6, SMAD7, SMURF1, STAT1, TGFB1, TGFB1I1, TGFB2, TGFB3, TGFBI, TNFSF10, UBASH3B

Column: supporting_information_rbx030.docx-3-Gene_Symbol
Caption: with significantly differential expression at 4 h and 31 at 24 h, respectively (see **Supplementary Table S1–4**)  Click here for additional data file
Genes (31): ACTB, ACVRL1, B2M, BAMBI, BMP1, BMP6, BMPR1A, BMPR1B, CDKN1A, COL1A1, COL1A2, EMP1, ENG, FAS, HPRT1, INHA, LEFTY1, MYC, NODAL, PDGFB, PMEPA1, SMAD5, SMAD7, SMURF1, STAT1, STK38L, TGFB1, TGFB1I1, TGFB3, THBS1, UBASH3B

Column: supporting_information_rbx030.docx-4-Gene_Symbol
Caption: with significantly differential expression at 4 h and 31 at 24 h, respectively (see **Supplementary Table S1–4**)  Click here for additional data file
Genes (30): ACTB, ARAP1, ARHGEF11, ARPC1B, ARPC2, CASK, CCNA1, CDC42, CDC42EP2, CFL1, CLIP2, DIAPH1, DSTN, GSN, HPRT1, LIMK1, LLGL1, MAP3K11, MAP4, MAPK13, MARK2, MYLK, MYLK2, NCK1, PAK4, PHLDB2, PPP3CA, STMN1, VASP, WASL

Column: supporting_information_rbx030.docx-5-Gene_Symbol
Caption: with significantly differential expression at 4 h and 31 at 24 h, respectively (see **Supplementary Table S1–4**)  Click here for additional data file
Genes (24): ACTB, ARAP1, ARHGAP6, ARHGEF11, ARPC1B, AURKB, CASK, CDC42EP2, CDK5R1, CFL1, CLIP2, DIAPH1, GSN, LIMK1, LLGL1, MAP3K11, MAP4, MAPK13, MARK2, PAK4, TIAM1, WAS, WASF1, WASL

Column: supporting_information_rbx030.docx-6-Gene_Symbol
Caption: with significantly differential expression at 4 h and 31 at 24 h, respectively (see **Supplementary Table S1–4**)  Click here for additional data file
Genes (29): ACTB, ACTR2, ARPC1B, ARPC2, ARPC3, ARPC5, CCNA1, CDC42, CLASP1, CLIP1, CTTN, DSTN, GSN, HPRT1, IQGAP2, LIMK1, LLGL1, MAP4, MAPK13, MYLK, NCK1, NCK2, PAK4, PHLDB2, PIKFYVE, PPP1R12A, PPP3CA, SSH2, VASP

Column: supporting_information_rbx030.docx-7-Gene_Symbol
Caption: with significantly differential expression at 4 h and 31 at 24 h, respectively (see **Supplementary Table S1–4**)  Click here for additional data file
Genes (29): ACTB, ACTR2, ARAP1, ARHGAP6, ARHGEF11, ARPC1B, AURKB, B2M, CALD1, CDC42EP2, CFL1, CLIP2, DIAPH1, EZR, FNBP1L, GSN, HPRT1, LIMK1, LIMK2, LLGL1, MAP3K11, MAP4, MAPK13, MARK2, PAK4, PHLDB2, PPP3CB, TIAM1, WASL
